Gene lists read by software from the paper's tables and supplementary files (Rummagene). Names were converted to human gene symbols, whatever the organism studied; row order is not kept.

Genes (5): MAPT ITM2B F2 PRTN3 OPN1SW
Column: 12888_2024_5924_MOESM1_ESM.docx-0-WL_NT; 12888_2024_5924_MOESM1_ESM.docx-20-WL_NT; 12888_2024_5924_MOESM1_ESM.docx-33-WL_NT

Genes (5): MAPT OPN1SW CDSN TRIT1 F2
Column: 12888_2024_5924_MOESM1_ESM.docx-16-WL_NT

Paper: PMC11201056
